Source: Rummagene, which extracts columns of genes from supplementary tables. Genes are given as human symbols even where the study used another organism, and not in the table's order.

Genes (36): ARID1A ASXL1 ATM BRCA1 BRCA2 CASP8 CBFB CREBBP CYLD DDX3X EGFR ELF3 EP300 ERBB2 ERBB3 FBXW7 FLG HRAS KMT2C KRAS LRP1B MAPK1 NF1 NFE2L2 NOTCH1 PTEN RB1 RIPK4 SHKBP1 SMAD4 STK11 TGFBR2 TP53 TPRX1 TRAF3 UBR5
Column: viruses-09-00206.nxml--Gene
Caption: somatic mutations overlap across HPV-associated cancer sites. Frequently somatically mutated genes are summarized in **Table 2**  Common Somatic Mutations in HPV-Driven CancersPIK3CA 3EGFRSMAD4ERBB2TP53RB1FGFR2 & FGFR3KRASMLL2ASXL1NOTCH1EP300ERBB3ATMFBXW7PTENBRCA1NF1ELF3FLGBRCA2LRP1BHRASHLA-A/BMLL3TGFBR2CREBBPTRAF3MAPK1CBFBDDX3XARID1ANFE2L2TPRX1CYLDRIPK4UBR5CASP8STK11SHKBP1

Paper: PMC5580463
